Gene lists read by software from the paper's tables and supplementary files (Rummagene). Names were converted to human gene symbols, whatever the organism studied; row order is not kept.

Genes (333): DYRK1B GRK1 GAK CSNK1G3 MAPKAPK5 PI4KB CDK17 CDK2 MATK TGFBR2 ROCK1 NEK6 MKNK2 MAP2K3 PIK3C2G PIM1 MYO3A CILK1 PTK2B STK17A CDK5 PIP4K2B FGFR4 TSSK1B GSK3A PIK3CD RIOK1 MAPK7 AURKA HIPK2 AURKB NUAK1 WEE2 DCLK1 NEK7 MAP3K5 CSNK1G2 MUSK AKT2 VRK2 EIF2AK2 PKMYT1 TNNI3K IRAK3 ANKK1 NEK11 MELK MAP3K20 CDK14 NLK STK32C PIK3CA CDKL5 CDKL3 OSR1 CLK1 STK32B KDR CSNK1G1 CLK4 CDKL1 EPHA6 CSNK1D MERTK BRAF TAOK1 MAP3K11 TEC SGK2 CSNK2A2 EPHA1 PAK5 LTK PRKCH CDK9 HCK ULK1 HIPK4 ACVR1B PRKG2 ACVR2A PIK3CG WEE1 STK39 FLT1 HIPK3 PDPK1 COQ8A MAP4K2 MAP3K2 CIT NEK10 NEK4 PIP5K1C PIP5K1A CHUK CDC42BPB SNRK LRRK2 MAP3K4 BMPR2 PLK2 NIM1K SGK3 STK32A PRKD2 EPHA5 HASPIN PKN1 PAK4 DAPK1 DYRK1A INSRR MYLK2 EIF2AK1 MAP4K1 TEK EPHB3 GRK4 CDK7 MAP2K2 AXL NEK2 PIM2 TXK RIOK3 ERBB4 IRAK4 PKN2 STK36 TRPM6 DAPK2 ACVR1 SGK1 AAK1 CSF1R MARK4 PAK1 AURKC RIPK4 EPHB4 PRKD3 HIPK1 ZAP70 STK26 NEK5 TAOK3 PIP4K2C RIPK1 CDK15 STK24 ERBB3 MAPKAPK2 SRPK1 FRK MAP2K6 MAPK1 PRKCD FGFR3 PDGFRA STK16 PLK4 PIM3 LYN ABL2 MAP4K3 ROS1 MYLK TESK1 BMX LIMK1 MAP3K13 MAP3K9 STK11 EGFR DSTYK CDC42BPG PRKCI NEK1 AKT1 DCLK2 NUAK2 CSNK1A1L KIT SBK1 PIK3C2B ULK2 WNK1 MAP3K6 BMPR1A DDR2 TLK2 FLT3 STK3 IRAK1 MINK1 PHKG2 EPHA4 IGF1R MAP2K7 PIK3CB AKT3 TNK1 SRC MAST1 CDKL2 MAPK9 TNIK IKBKE HUNK PLK1 CSK ERN1 NEK3 MAPK15 LATS2 MAP4K4 MET FGFR2 GRK7 MTOR MAP3K15 STK38L MAPK10 NTRK1 RAF1 FYN MARK3 EPHB1 ULK3 MAP2K1 BMP2K ALK MST1 NEK9 MAK CDK13 STK33 MKNK1 SRPK2 SIK3 DAPK3 LIMK2 CSNK1A1 EPHA8 BMPR1B PDGFRB DCLK3 TYRO3 MAP2K4 EPHA2 PLK3 SLK CLK3 MAP3K1 STK25 PAK6 ROCK2 DMPK TBK1 TTK WNK3 NTRK3 SRPK3 FGFR1 PHKG1 PRKG1 TIE1 INSR EPHB6 CDK3 PTK2 PAK2 CHEK2 SIK2 BLK MST1R MAP4K5 RIOK2 SYK CLK2 PRKD1 IKBKB SRMS MAPK8 ITK CSNK2A1 DYRK2 TLK1 MAP3K3 CDC42BPA STK35 TNK2 FES CSNK1E RIPK2 ACVRL1 EPHA3 CDK18 CDK8 FGR CDK16 MAPK3 MARK1 MYO3B LCK ERBB2 DDR1 STK10 CHEK1 EPHA7 MAP2K5 STK17B MYLK4 EPHB2 MAP3K19 PRKX MARK2 FER TAOK2 PRKCE RET RPS6KB1 LATS1 NTRK2 TGFBR1 ACVR2B MAP3K10 FLT4 COQ8B PAK3 PRKCQ GSK3B
Column: oncotarget-08-73925-s002.xlsx-Sheet1-Target
Caption: binding assay (Materials and Methods, Supplementary text), which did not reveal any additional targets (**Supplementary Table 2**)

Paper: PMC5650312
